Paper: PMC8585970
Source: Rummagene, which extracts columns of genes from supplementary tables. Genes are given as human symbols even where the study used another organism, and not in the table's order.

Column: 41467_2021_26798_MOESM4_ESM.xlsx-Human_intronless_genes-gene_symbol
Caption: or extreme allele bias. Of the 20,390 protein-coding genes in the human genome (GRCh38), **1**  Supplementary Data 1
Genes (959): ABHD16B, ACTBL2, ACTL10, ACTL7A, ACTL7B, ACTL9, ACTRT1, ACTRT2, ADAM30, ADO, ADRA2A, ADRA2B, ADRB1, ADRB2, AJM1, AMIGO3, ANKRD34C, ANKRD63, ANP32D, ARL14, ASCL3, ASCL4, ASPRV1, ATOH1, ATOH7, ATP5MGL, ATXN7L3B, B3GALT1, B3GALT4, B3GALT6, BECN2, BHLHA9, BHLHE22, BHLHE23, BLID, BLOC1S4, BOD1L2, BORCS6, C10orf62, C11orf96, C15orf62, C19orf73, C1GALT1C1L, C21orf140, C6orf120, C6orf47, C8orf48, CALML3, CALML5, CAPNS2, CAPZA3, CBLL2, CCDC182, CCDC184, CCDC185, CCDC54, CCDC8, CCDC85B, CCDC87, CCDC89, CCIN, CCT8L2, CD248, CDC50B, CDK5R2, CEBPA, CEBPB, CEBPD, CENPB, CENPVL1, CENPVL2, CENPVL3, CETN1, CFAP184, CH25H, CHMP1B, CHRM4, CITED4, CLDN17, CLDN22, CLDN23, CLDN24, CLDN25, CLDN3, CLDN34, CLDN8, CLDN9, CLEC14A, CSNK1A1L, CSNK2A3, CSTF2T, CTAGE1, CTAGE15, CTAGE4, CTAGE6, CTAGE8, CTAGE9, DCAF12L2, DCAF4L1, DCAF4L2, DCAF8L1, DCANP1, DDI1, DDI2, DDX28, DDX53, DIO3, DNAJB7, DNAJC30, DOLK, DRD5, DUSP21, DYNLT4, EBLN1, EBLN2, EID2, EID2B, EID3, EIF5AL1, EPOP, ERVV-1, ETDC, EXOC8, EXOSC6, EZHIP, F8A1, F8A2, F8A3, FAM181B, FAM43A, FAM43B, FAM47B, FAM47C, FANCF, FBLL1, FEM1A, FERD3L, FFAR1, FIBIN, FJX1, FKBP1C, FNDC10, FOXB2, FOXC1, FOXC2, FOXD1, FOXD2, FOXD3, FOXD4, FOXD4L1, FOXD4L3, FOXD4L4, FOXD4L5, FOXD4L6, FOXE1, FOXE3, FOXG1, FOXL2, FOXQ1, FOXR2, FOXS1, FRAT1, FRAT2, FSCB, FTHL17, FTMT, FUT4, FZD1, FZD10, FZD2, FZD7, FZD8, FZD9, GAGE12B, GALNT4, GARIN4, GAS1, GCNT4, GJA8, GJD3, GK2, GK3, GLUD2, GMCL2, GP5, GPR101, GPR119, GPR148, GPR15, GPR150, GPR151, GPR152, GPR21, GPR25, GPR27, GPR31, GPR32, GPR45, GPR52, GPR62, GSPT2, H1-0, H1-1, H1-10, H1-2, H1-3, H1-4, H1-5, H1-6, H1-7, H2AB1, H2AB2, H2AB3, H2AC1, H2AC11, H2AC12, H2AC13, H2AC14, H2AC15, H2AC16, H2AC17, H2AC18, H2AC19, H2AC20, H2AC21, H2AC25, H2AC4, H2AC7, H2AC8, H2AP, H2BC1, H2BC12, H2BC12L, H2BC13, H2BC14, H2BC17, H2BC21, H2BC26, H2BC3, H2BC9, H3-4, H3-5, H3-7, H3C1, H3C10, H3C11, H3C12, H3C13, H3C14, H3C15, H3C2, H3C3, H3C4, H3C7, H3C8, H3Y1, H4C1, H4C11, H4C12, H4C13, H4C2, H4C3, H4C4, H4C5, H4C6, H4C7, H4C9, HASPIN, HCAR1, HCAR2, HCAR3, HDGFL1, HEPN1, HEXIM1, HNRNPA0, HNRNPA1L2, HNRNPCL4, HPDL, HPS6, HRCT1, HSPA1B, HSPA6, HSPB3, HSPB9, HTR1B, HTR1D, HTR1F, HUS1B, IER5, IER5L, IFNA1, IFNA10, IFNA13, IFNA14, IFNA16, IFNA17, IFNA2, IFNA21, IFNA4, IFNA5, IFNA6, IFNA7, IFNA8, IFNB1, IFNE, IFNW1, IFT70A, IGIP, INAFM1, INAFM2, INSM1, INSM2, IRF2BP1, IRF2BPL, IRS4, ITPRIPL2, JUN, JUNB, KBTBD13, KBTBD6, KBTBD7, KCNA10, KCNA3, KCNA5, KCNA6, KCNE5, KCNF1, KCTD11, KCTD12, KCTD4, KDM4E, KDM4F, KIF2B, KIF4B, KLF14, KLHDC7A, KLHDC7B, KLHL34, KLHL9, KLLN, KPLCE, KPRP, KRTAP1-1, KRTAP1-3, KRTAP1-4, KRTAP1-5, KRTAP10-1, KRTAP10-10, KRTAP10-11, KRTAP10-2, KRTAP10-3, KRTAP10-5, KRTAP10-6, KRTAP10-7, KRTAP10-8, KRTAP11-1, KRTAP12-1, KRTAP12-2, KRTAP12-3, KRTAP12-4, KRTAP13-1, KRTAP13-2, KRTAP13-3, KRTAP13-4, KRTAP15-1, KRTAP16-1, KRTAP17-1, KRTAP19-1, KRTAP19-2, KRTAP19-3, KRTAP19-4, KRTAP19-5, KRTAP19-6, KRTAP19-7, KRTAP19-8, KRTAP2-3, KRTAP2-4, KRTAP20-1, KRTAP20-2, KRTAP20-3, KRTAP20-4, KRTAP21-1, KRTAP21-2, KRTAP21-3, KRTAP22-1, KRTAP22-2, KRTAP23-1, KRTAP24-1, KRTAP25-1, KRTAP26-1, KRTAP27-1, KRTAP29-1, KRTAP3-1, KRTAP3-2, KRTAP3-3, KRTAP4-11, KRTAP4-12, KRTAP4-16, KRTAP4-2, KRTAP4-3, KRTAP4-4, KRTAP4-5, KRTAP4-6, KRTAP5-1, KRTAP5-10, KRTAP5-2, KRTAP5-3, KRTAP5-5, KRTAP5-6, KRTAP5-7, KRTAP5-8, KRTAP5-9, KRTAP6-1, KRTAP6-2, KRTAP6-3, KRTAP7-1, KRTAP8-1, KRTAP9-2, KRTAP9-3, KRTAP9-4, KRTAP9-6, KRTAP9-7, KRTAP9-8, KRTAP9-9, KTI12, LCE1A, LCE1B, LCE1F, LCE3A, LCE3B, LCE3C, LDHAL6B, LDOC1, LENG9, LINGO3, LOC102723451, LRRC10, LRRC10B, LRRC30, MAB21L1, MAB21L2, MAFA, MAFB, MAGEB4, MAGEB6B, MAGEE1, MAGEE2, MAGEF1, MAGEH1, MAGEL2, MAP10, MARS2, MAS1, MAS1L, MC3R, MC4R, MCTS2, MFSD6L, MGAT2, MOCS3, MOS, MPC1L, MPEG1, MRGPRD, MRGPRG, MRGPRX1, MRGPRX4, MSGN1, MT-ATP6, MT-ATP8, MT-CO1, MT-CO2, MT-CO3, MT-CYB, MT-ND1, MT-ND2, MT-ND3, MT-ND4, MT-ND4L, MT-ND5, MT-ND6, MT1HL1, MYO18A, NACA2, NANOS1, NANOS2, NAP1L2, NAP1L5, NCBP2AS2, NDN, NEUROG1, NHLRC1, NKAPL, NLRP2B, NOG, NPAP1, NPBWR1, NPBWR2, NRARP, NSMCE3, NUDT4B, OLIG3, OMP, OR10A4, OR10A5, OR10A7, OR10AD1, OR10C1, OR10G2, OR10G6, OR10G9, OR10H2, OR10J4, OR10J5, OR10P1, OR10Q1, OR10S1, OR10T2, OR10V1, OR10W1, OR10X1, OR11H1, OR11H12, OR11H6, OR11H7, OR11L1, OR12D3, OR13C2, OR13C3, OR13C4, OR13C5, OR13C8, OR13C9, OR13D1, OR13F1, OR13H1, OR13J1, OR14C36, OR14I1, OR14K1, OR1A2, OR1B1, OR1D5, OR1E1, OR1E2, OR1F1, OR1G1, OR1J1, OR1J2, OR1J4, OR1K1, OR1L1, OR1L3, OR1L4, OR1N1, OR1N2, OR1Q1, OR1S2, OR2A2, OR2A4, OR2AE1, OR2AK2, OR2B2, OR2B3, OR2B6, OR2C1, OR2D2, OR2D3, OR2F2, OR2G2, OR2G3, OR2L8, OR2M5, OR2M7, OR2S2, OR2T3, OR2T34, OR2T4, OR2T5, OR2W1, OR2W3, OR2Y1, OR4A15, OR4A16, OR4A47, OR4A5, OR4B1, OR4C12, OR4C13, OR4C15, OR4C16, OR4C45, OR4C46, OR4C5, OR4D11, OR4D5, OR4D6, OR4F16, OR4F21, OR4F29, OR4F3, OR4K15, OR4K3, OR4K5, OR4L1, OR4M2, OR4N4, OR4S1, OR4X1, OR4X2, OR51A2, OR51B2, OR51B4, OR51B6, OR51F1, OR51F2, OR51G1, OR51I1, OR51Q1, OR51S1, OR51T1, OR51V1, OR52B2, OR52B4, OR52B6, OR52D1, OR52E1, OR52E2, OR52E8, OR52J3, OR52K2, OR52L1, OR52M1, OR52N2, OR52R1, OR52W1, OR56B1, OR56B4, OR5AC2, OR5AK2, OR5AL1, OR5AP2, OR5AR1, OR5B17, OR5B21, OR5C1, OR5D13, OR5D14, OR5D16, OR5D18, OR5F1, OR5H2, OR5I1, OR5J2, OR5K2, OR5K3, OR5K4, OR5L1, OR5L2, OR5M10, OR5M11, OR5M8, OR5M9, OR5P2, OR5T3, OR5W2, OR6B2, OR6C65, OR6C68, OR6C70, OR6C74, OR6C76, OR6K2, OR6K6, OR6M1, OR6Q1, OR6S1, OR6T1, OR6V1, OR6X1, OR7C2, OR7G1, OR7G3, OR8B12, OR8B4, OR8D2, OR8H3, OR8I2, OR8K1, OR8K5, OR8U1, OR8U3, OR9A2, OTUD1, OTUD6A, OXCT2, OXER1, P2RY1, P2RY4, PABIR1, PABPC1L2A, PABPC1L2B, PABPC3, PANO1, PAPOLB, PBOV1, PCBP1, PCDHB1, PCDHB10, PCDHB13, PCDHB4, PCDHB7, PCDHB8, PDHA2, PEX39, PFN3, PGAM4, PGBD4, PGK2, PIGM, PIGY, PKDREJ, PLPP6, PNMA1, PNMA8B, PNMA8C, POM121L12, POU3F1, POU3F2, POU3F3, POU3F4, POU5F2, PPIAL4A, PPIAL4C, PPIAL4D, PPIAL4E, PPIAL4F, PPIAL4G, PPP1R2B, PPP1R2C, PPP1R3D, PPP1R3G, PPP4R3C, PRKACG, PRM3, PROB1, PRPS1L1, PRR23A, PRR23B, PRR23C, PRR33, PSAPL1, PSMB11, PTTG2, PURA, PURB, PYDC2, RAB40AL, RAB6C, RAB6D, RAMACL, RAP2B, RASSF10, RBM15B, RBMXL2, RBMXL3, REP15, RGS9BP, RHOB, RIMBP3, RIMBP3B, RIMBP3C, RIOX1, RNASE12, RNASE8, RNF113A, RNF133, RNF186, RNF225, RNF26, RPA4, RPEL1, RPL10L, RPP25, RPRM, RPRML, RRAGA, RRS1, RTL4, RTL8A, RTL8B, RTL8C, RXFP3, RXFP4, S1PR4, SCP2D1, SCYGR1, SCYGR10, SCYGR2, SCYGR3, SCYGR4, SCYGR5, SCYGR6, SCYGR7, SCYGR8, SDHAF1, SEPHS2, SETSIP, SF3B5, SFN, SFT2D3, SLC10A5, SLC18A3, SLC25A2, SLC25A52, SLC35G3, SLC35G4, SLC35G5, SLITRK1, SMIM10, SMIM10L1, SMIM32, SOWAHA, SOWAHB, SOWAHC, SOWAHD, SOX1, SOX11, SOX12, SOX14, SOX2, SOX21, SOX3, SOX4, SPACA4, SPIN4, SPPL2C, SPRR1A, SPRR2B, SRY, SSTR4, SSTR5, SSU72L1, SSU72L2, SSU72L3, SSU72L4, SSU72L5, SSU72L6, STH, SUMO4, TAAR1, TAAR5, TAAR6, TAAR8, TAAR9, TACSTD2, TAF11L10, TAF11L11, TAF11L12, TAF11L13, TAF11L14, TAF11L2, TAF11L3, TAF11L4, TAF11L5, TAF11L6, TAF11L7, TAF11L8, TAF11L9, TAF1L, TAL2, TAS2R10, TAS2R13, TAS2R14, TAS2R16, TAS2R19, TAS2R20, TAS2R3, TAS2R30, TAS2R31, TAS2R38, TAS2R39, TAS2R4, TAS2R40, TAS2R41, TAS2R42, TAS2R43, TAS2R46, TAS2R5, TAS2R50, TAS2R60, TAS2R7, TAS2R8, TAS2R9, TBCC, TCIM, TEDDM1, TEX13C, TEX13D, TEX44, TEX54, TFDP3, THAP11, THBD, TIGD1, TIGD5, TKTL2, TLNRD1, TMEM158, TMEM185B, TMEM203, TMEM229A, TMEM271, TMEM81, TPBGL, TRAM1L1, TRIL, TSPYL1, TSPYL4, TSPYL5, TSPYL6, TSSK1B, TSSK2, TUSC1, UBE2NL, UBL4B, UBQLN2, UBQLNL, UBTFL1, UFSP1, UQCRHL, USP17L1, USP17L12, USP17L2, USP17L23, USP17L27, USP17L28, USP17L29, USP17L3, USP17L30, USP17L4, USP17L5, USP17L7, USP17L8, USP27X, UTP3, UTS2R, VHLL, VN1R1, VN1R2, VN1R4, VN1R5, WDR5B, YY2, ZCCHC13, ZCCHC3, ZNRF4, ZXDA, ZXDB
